Gene lists read by software from the paper's tables and supplementary files (Rummagene). Names were converted to human gene symbols, whatever the organism studied; row order is not kept.

Genes (67): ACBD3, AGFG2, AHNAK, AKAP12, ALDH16A1, AMER2, ANLN, ARL15, BASP1, BBS7, CALU, CAMSAP2, CASP3, CD55, CDH2, CHMP4B, CLTB, COL1A2, CYB5R1, DYNLT3, ERBIN, FGF1, FLNA, FNTB, HAPLN2, HP1BP3, HPR, HPX, HUWE1, IPO9, LAMA5, LRSAM1, LYPLA1, MAOB, MAP2, NUCB1, OMP, OPALIN, PDE6D, PFKFB2, PLEC, PLEKHB1, PNP, PPOX, PRPH, PUDP, RAB12, RLBP1, RP2, RPLP2, RPS19, SCG2, SERPINE2, SLC25A12, SLC25A3, SNRNP200, SPON1, SPTB, SPTBN1, TGM2, THRAP3, TPM1, TPPP3, TRIM32, UBR4, USP9X, WNK1
Column: ijms-21-08311.nxml--Gene
Caption: between both groups (35 upregulated and 33 downregulated proteins in ALS) (Figure 1B and **Table 1**)  Significantly deregulated proteins in OB derived from ALS subjectsBASP1COL1A2OPALINHUWE1LAMA5AHNAKTPM1CALUUBR4SCG2NUCB1FLNARPS19RAB12SNRNP200SPTBUSP9XARL15PLECWNK1CHMP4BCAMSAP2AKAP12TGM2MAP2ERBB2IPSPTBN1RPLP2SLC25A12MAOBSLC25A3CDH2CLTBSERPINE2HDHD1EFTUD1PNPFNTBPFKFB2ACBD3PPOXHAPLN2IPO9HPXTPPP3CYB5R1LYPLA1HP1BP3TRIM32AGFG2BBS7PLEKHB1DYNLT3ALDH16A1ANLNFGF1PDE6DCASP3SPON1LRSAM1RLBP1AMER2RP2CD55THRAP3OMPHPRPRPH

Paper: PMC7664257
